Paper: PMC7471146
Source: Rummagene, which extracts columns of genes from supplementary tables. Genes are given as human symbols even where the study used another organism, and not in the table's order.

Column: 12253_2020_Article_800.nxml--Gene_Symbol
Caption: ≥ 2 criteria, the list of DEGs was shortened to 74 (44 underexpressed and **3**)  The top differentially expressed genes in LINC00152 silenced SW480 colon carcinoma cellsSTC1LAPTM5TXNIPPAEPSH3BGRL3MMDMTX2TMEM14AYES1DCAF7DERL2HES1CADM1SMN2C16orf72ALOX5APRCN2KIF5BSNAI2TMBIM6TMX1ITGA6NEAT1; MIR612AK4H2BC21 (HIST2H2BE)BACE2DCAF12PLEKHA3RBM26ELOVL1SCRN1PORCNDYNLT1ALDH1A3KLK6SERINC2PERPNDC1FERMT1SNORD94OLR1FAT1ITGA1;PELOANXA1FAM3CDCLK1SAA1LCN2ARL14EPLCCL20CXCL8DKK1FN1NR2F1ESM1PI3LOC105379051
Genes (52): AK4 ALDH1A3 ALOX5AP ANXA1 ARL14EPL BACE2 CADM1 CCL20 CXCL8 DCAF12 DCAF7 DCLK1 DERL2 DKK1 DYNLT1 ELOVL1 ESM1 FAM3C FAT1 FERMT1 FN1 HAPSTR1 HES1 ITGA6 KIF5B KLK6 LAPTM5 LCN2 MMD MTX2 NDC1 NR2F1 OLR1 PAEP PERP PI3 PLEKHA3 PORCN RBM26 RCN2 SAA1 SCRN1 SERINC2 SH3BGRL3 SMN2 SNAI2 STC1 TMBIM6 TMEM14A TMX1 TXNIP YES1
